Paper: PMC6543837
Gene lists read by software from the paper's tables and supplementary files (Rummagene). Names were converted to human gene symbols, whatever the organism studied; row order is not kept.

Column: Table_3.XLSX-S_Table_3-Supplementary_Table_3
Caption: responders [M2(=LPS–)] peritoneal macrophages as established in Buscher et al. (22) (GSE38705) were used (**Supplementary Table 3**)  Click here for additional data file
Genes (1204): AARS1 ABCA1 ABCB1 ABCF1 ABHD16A ABHD2 ABI1 ABRACL ACBD3 ACOD1 ACOT7 ACSL1 ACSL5 ACTA1 ACTL7B ACTN1 ACTR3 ACVR1 ADAM17 ADAMTS4 ADAR ADGRB1 ADHFE1 ADM ADORA2A ADORA2B ADPRH AEBP2 AEN AFF1 AFG2A AFTPH AGFG1 AGRN AGTRAP AIDA AK4 AKAP4 AKNA AKT3 ALDH3A1 ALG9 ALPK2 ANKFY1 ANKIB1 ANKRD17 ANXA7 AP3B1 AP3B2 APBB1IP API5 APOBEC3B APOBR APPBP2 APPL1 APTX AQP9 AQR ARCN1 AREG ARF4 ARFRP1 ARG2 ARHGAP35 ARHGEF2 ARHGEF3 ARHGEF40 ARID4B ARID5A ARIH1 ARIH2 ARL14EP ARMCX3 ARPP21 ARRDC4 ART3 ASAP1 ASB13 ASCC2 ASNS ATAD1 ATAD2B ATF2 ATF4 ATL3 ATP10A ATP11A ATP11C ATP13A3 AXIN1 AXL AZGP1 AZI2 B3GNT2 BATF BATF2 BATF3 BCL10 BCL2L11 BIRC2 BIRC3 BLOC1S4 BLZF1 BRAF BRD2 BRIX1 BROX BTG2 BZW1 C11orf68 C11orf96 C21orf91 C2orf76 C3orf38 C5AR1 C8orf33 C8orf44-SGK3 CA13 CAB39L CACYBP CALCRL CAMK2D CAMLG CAPZA2 CARHSP1 CASK CASP1 CASP4 CASP7 CAV1 CCDC198 CCDC71L CCDC86 CCDC93 CCL17 CCL22 CCL24 CCNC CCND2 CCNG2 CCNJ CCNL1 CCR9 CCRL2 CD14 CD274 CD2AP CD2BP2 CD38 CD40 CD44 CD47 CD70 CD80 CD83 CD86 CDC37 CDC73 CDH16 CDK5R1 CDK6 CDKN1A CDV3 CDYL CEBPD CEMIP2 CEP350 CEP85 CEPT1 CFLAR CH25H CHAC1 CHD1 CHIC2 CHMP4B CHUK CIAO2B CISH CITED2 CKLF CLCF1 CLCN5 CLCN6 CLDND1 CLEC3B CLEC5A CLIC4 CLINT1 CLIP4 CLMP CLN5 CLOCK CLP1 CMPK2 CMTM6 CMTR1 CNEP1R1 CNIH4 CNOT2 CNOT4 CNOT7 COG2 COP1 COX15 CP CPD CPN2 CPNE2 CPSF2 CR1L CREB1 CRK CRKL CRLF3 CS CSDE1 CSF1 CSF2 CSNK1A1 CST7 CUEDC1 CUL2 CXCL10 CXCL16 CXCL3 CYBB CYCS CYSLTR2 CZIB DAB2 DAPK3 DAXX DAZ2 DBNL DBR1 DCAF1 DCAF13 DCBLD2 DCK DCP1A DCTN4 DCUN1D1 DCUN1D5 DDA1 DDHD1 DDIT4 DDX10 DDX17 DDX21 DDX24 DDX27 DDX3X DDX60 DENND5A DENR DHX15 DHX58 DIMT1 DIS3 DLD DLGAP4 DLL1 DLX3 DNAJA1 DNAJA2 DNAJB5 DNAJB6 DNAJC1 DNAJC13 DPF2 DR1 DTWD1 DUSP11 DUSP16 DUSP2 DUSP8 DYNC1LI1 E2F3 E2F5 E2F8 EBI3 EBNA1BP2 EDN1 EDNRB EEF1E1 EFR3A EGR1 EHD1 EIF1AX EIF2AK2 EIF2S2 EIF2S3 EIF3C EIF4E EIF4E2 EIF4E3 EIF6 EIPR1 ELAVL1 ELL2 ELP5 ENDOD1 ENG ENTR1 EPOP EPS15L1 EPSTI1 ERAL1 ERAP1 ERBIN ERCC8 ERGIC2 ERO1A ERRFI1 ESF1 ESRRB ESS2 ETF1 ETV6 EVI2A EXOSC10 EXT1 EZR F10 F3 FABP3 FAM107B FAM133B FAR1 FASTKD4 FBXL3 FBXO11 FBXO42 FBXW11 FCER1G FCGR2B FEM1B FGL1 FITM1 FKBP5 FLNB FMR1 FNBP1 FNBP4 FNDC3A FRMD6 FUBP1 FYN FYRD1 FZD1 FZD5 GABPA GABPB1 GADD45B GAS7 GATA1 GATAD2A GBP2 GBP7 GCA GCC1 GCH1 GDF15 GEM GFI1 GFPT1 GFPT2 GFRA2 GGCT GHITM GIT2 GLCE GMEB1 GMFB GMPPB GNA13 GNAI3 GNAQ GNB4 GNPNAT1 GOLPH3 GOSR1 GOSR2 GPBP1 GPD2 GPR84 GPR85 GPR87 GPRC5C GRAMD1A GRHL1 GRIN1 GSPT1 GTF2B GTF2F1 GTF2F2 GTPBP2 GTPBP4 GUCA2B GYPC H3-3A H3-3B HACD2 HAT1 HBEGF HCK HDC HDIP1 HEATR6 HELZ2 HERPUD1 HIF1A HIPK1 HIPK2 HIVEP1 HIVEP2 HIVEP3 HK2 HLA-G HMGCR HNRNPAB HOMER1 HSP90AA1 HSPA5 HSPA9 HTR1B HUS1 IARS1 IBTK ICAM1 ICAM4 ICOSLG IDNK IER2 IER3 IER5 IFI16 IFI35 IFIH1 IFIT2 IFITM3 IFNAR1 IFNAR2 IFNB1 IGF1R IGF2BP1 IGSF8 IGSF9 IKBKB IKZF1 IL10RA IL12A IL12B IL13RA1 IL15 IL15RA IL17RA IL17RD IL18 IL1RAP IL1RN IL23A IL2RG IL4R INHBA INO80 INPP5B INTS12 IRF1 IRF2 IRF5 IRF7 IRF9 IRGM ISG20 IST1 ITGA4 ITGA5 ITGAL ITGAV ITGB1 ITPRID2 JAG1 JAK1 JAK2 JARID2 JDP2 JUNB KALRN KATNA1 KATNBL1 KBTBD2 KCND3 KCTD10 KCTD5 KDM7A KEAP1 KHDRBS1 KIF1B KIF3B KIF5B KLF3 KLF5 KLF6 KLF7 KLHL25 KMO KMT5B KPNA3 KPNA4 KPNA6 KREMEN1 KRI1 KRIT1 LAD1 LANCL2 LARP1 LBP LCK LCN2 LCP1 LCP2 LENG1 LGALS3BP LGALS8 LGALS9B LIF LIG3 LIMS1 LIN7C LMNB2 LMO4 LOC102723996 LPAR1 LRRC8C LRRK2 LSG1 LSM8 LTA LTV1 LYN LYRM1 LZTFL1 MACIR MAD2L1 MAFF MAFK MAGOHB MAK16 MAN2A1 MAP2K1 MAP2K4 MAP3K5 MAP3K8 MAP4 MAPK14 MAPK6 MAPK8 MAPRE1 MARCKSL1 MARK1 MARK2 MAT2A MBOAT1 MCL1 MDFIC MDM2 MDM4 MECP2 MED1 MED11 MED14 MED19 MED21 MED27 MED6 MED7 MEFV MET METTL6 MFSD1 MINDY3 MITD1 MITF MLLT6 MMADHC MMP10 MMP13 MMP14 MOB3B MORC3 MORF4L2 MOV10 MRPL21 MRPL32 MRPS22 MRTFB MS4A6A MSANTD3 MSN MTDH MTF2 MTHFD2 MTHFR MTMR14 MTMR7 MTPN MTREX MUL1 MVP MYADM MYBBP1A MYC MYCL MYD88 MYL12B MYNN MYO10 MYO1C MYO1G N4BP1 NAA15 NACC1 NAE1 NAMPT NARS1 NAT1 NCF1 NCK1 NCOA3 NCOA5 NDEL1 NEDD9 NEURL1 NFAT5 NFATC1 NFATC2 NFIL3 NFKB1 NFKB2 NFKBIA NFKBIB NFKBIE NFKBIZ NFXL1 NFYB NIBAN1 NIF3L1 NMD3 NMI NOC3L NOCT NOL11 NOP58 NOS2 NOTCH1 NOTCH2 NR3C1 NRAS NRF1 NRIP3 NT5C3A NUB1 NUBP1 NUDT9 NUFIP1 NUP54 NUP62 NUP98 NUPR1 OAF OAS2 OAS3 OASL OCSTAMP OGFR OLAH OPA3 OSGIN2 OTUD4 P2RY14 P4HA1 PAFAH1B2 PALS1 PANK3 PAPSS2 PARP12 PARP8 PARP9 PCNX1 PDCD10 PDE12 PDE4B PDGFRB PDLIM5 PDPN PDSS1 PDZD11 PELI1 PENK PES1 PFKP PHLDB1 PHLPP1 PHTF2 PHYKPL PICALM PIK3AP1 PIK3R1 PILRA PIM3 PINX1 PIP5K1A PITPNB PKMYT1 PKP4 PLA1A PLAAT3 PLAGL1 PLAGL2 PLAUR PLCD1 PLCL2 PLCZ1 PLEC PLEK PLEKHA3 PLEKHF1 PLET1 PLK2 PLSCR1 PMEPA1 PML PMPCA PMPCB PNP POFUT2 POLA2 POLDIP3 POLR2C POLR2G POLR3C POLR3D POP4 POP7 PPA1 PPM1A PPM1B PPP1CB PPP1R11 PPP1R15A PPP1R15B PPP1R2 PPP2CB PPP2R2A PPP2R2D PPP3CC PPP4C PPP4R1 PRDM1 PRDM4 PRELID3B PREP PRKCD PRKCQ PRKRIP1 PRKX PRMT6 PRPF38A PRPF40A PSMA2 PSMB10 PSMB6 PSMB8 PSMB9 PSMD7 PSME1 PSME2 PSPC1 PSTPIP2 PTBP1 PTBP3 PTGES PTGES3 PTGS2 PTPN11 PTPN12 PTPN2 PTPRC PTPRJ PTX3 PUM1 PUM2 PUM3 PURB PWP1 PXN RAB11A RAB12 RAB22A RAB32 RAB38 RAB3IP RAB5A RABGEF1 RALB RAN RANBP1 RAP1B RAP2C RARS1 RASA2 RASGRP1 RBBP8 RBM4 RBM43 RBM7 RBMS1 RBMX RBPJ RBPMS RCAN1 RCL1 RCN1 RCSD1 RDH11 RDH12 RDX REL RELA REPS1 RESF1 RFFL RGS1 RGS3 RHBDD1 RHBDF1 RHOT1 RIOK2 RIPK2 RLIM RMDN3 RND3 RNF11 RNF114 RNF135 RNF14 RNF141 RNF145 RNF19A RNF19B RNF2 RNF214 RNF225 RNF4 RNGTT RNPC3 ROCK1 ROCK2 RPE RPF2 RPL7L1 RPS6KA2 RPS6KA4 RPS6KC1 RRN3 RRP15 RRP7A RRS1 RS1 RSAD2 RSL1D1 RSL24D1 RSPRY1 RTCB RTP4 RWDD4 SAMD11 SAMHD1 SAMSN1 SAP30 SAR1A SASS6 SAT1 SAV1 SBDS SBNO1 SDAD1 SDC4 SEC22B SEC23B SEC24B SEH1L SEL1L SEMA4A SENP1 SERBP1 SERPINB2 SERPINE1 SERTAD1 SERTAD2 SESN2 SF3A3 SFPQ SGK3 SGMS1 SH3BGRL SH3BP5 SHFL SHMT2 SIAH2 SIX1 SKIL SLAMF9 SLC11A2 SLC12A4 SLC15A3 SLC1A4 SLC23A2 SLC25A17 SLC25A22 SLC25A25 SLC25A37 SLC27A2 SLC30A6 SLC30A7 SLC31A1 SLC31A2 SLC35A3 SLC38A1 SLC39A14 SLC3A2 SLC4A7 SLC60A2 SLC71A2 SLC7A11 SLC7A2 SLC7A5 SLC7A7 SLC9D1 SLCO3A1 SLFN12L SLFN13 SLU7 SLURP1 SMAD2 SMG8 SMIM7 SMNDC1 SMU1 SMYD5 SNAPC3 SNW1 SNX10 SNX20 SNX9 SOCS1 SOCS2 SOCS3 SOCS4 SOCS5 SOCS7 SOD2 SOWAHC SP1 SPHK1 SPI1 SPINT2 SPPL2A SPRED1 SPRY1 SPRYD7 SPTAN1 SPTBN2 SPTLC2 SQSTM1 SRC SREBF2 SRFBP1 SRGAP2 SRPRA SRSF2 SRSF3 SRSF6 SRSF7 ST3GAL1 ST3GAL3 ST8SIA1 ST8SIA4 STAM2 STARD3 STARD5 STAT1 STAT2 STAT5A STAT5B STAU1 STIP1 STK40 STX3 STX6 STXBP3 STXBP6 SUCO SUFU SUGT1 SUMO1 SUPV3L1 SURF4 SURF6 SUSD6 SUZ12 SWAP70 SYF2 SYK SYNCRIP SYNE2 TAB2 TAF7 TAGLN2 TANK TAOK1 TAP1 TAP2 TAPBP TAPBPL TARS1 TASOR2 TBATA TBK1 TBL1X TCEA1 TCERG1 TCF15 TCF4 TCOF1 TDRD7 TENT2 TEX12 TEX15 TFAM TFEC TGIF1 TGM2 TGS1 THBS1 TIMELESS TIMM10 TIMM17A TIMM23 TIPARP TIRAP TJAP1 TLK2 TLR2 TLR3 TLR7 TLR8 TM2D1 TMEM11 TMEM128 TMEM135 TMEM168 TMEM183A TMEM209 TMEM229B TMEM243 TMEM39A TMOD3 TMPRSS2 TNFAIP2 TNFRSF1B TNFRSF8 TNFSF10 TNIP1 TNMD TNPO3 TOE1 TOMM70 TOP1 TOR1AIP1 TOR1AIP2 TOR3A TOX4 TPBG TPM3 TPST1 TRA2A TRA2B TRAF1 TRAF2 TRAF5 TRAF6 TRAFD1 TREX1 TRIB1 TRIB3 TRIM13 TRIM21 TRIM25 TRIM26 TRIM34 TRIM35 TRIM6 TRIOBP TRIP10 TRMT5 TRNT1 TSLP TSPAN33 TSR1 TSR2 TTC1 TTC39B TTC39C TTL TUT1 TXNDC9 TXNL1 TXNRD1 TYK2 TYW5 U2SURP UBA3 UBA7 UBE2D2 UBE2D3 UBE2E1 UBE2F UBE2H UBE2N UBE2S UBE2V2 UBE2W UBE2Z UBE4A UBR2 UBXN2A UGCG UPP1 USB1 USP12 USP15 USP16 USP18 USP25 USP3 USP47 USP9X UTP11 UTP6 VAMP2 VASP VAV3 VBP1 VCAM1 VCAN VCL VOPP1 VPS37C VPS54 VTA1 WAC WARS1 WASHC4 WDR33 WDR36 WDR43 WDR48 WDR5 WDR74 WNT8B WRN XIAP XPO4 XRN1 XRN2 YARS1 YME1L1 YRDC YTHDC1 YTHDF1 YWHAE ZBP1 ZBTB3 ZBTB35 ZBTB37 ZBTB46 ZC3H11A ZC3H12A ZC3H7A ZC3HC1 ZDHHC5 ZFAND3 ZFP36 ZFX ZNF143 ZNF319 ZNF598 ZNFX1 ZNG1A ZRSR2 ZUP1 ZYX

Column: Table_9.XLSX-In_vivo_M1_LPS-Supplementary_Table_9
Caption: subsequently used to analyze survival in the published osteosarcoma datasets retrospectively (GSE21257) (Figure 3, **Supplementary Table 9**)  Click here for additional data file
Genes (101): ABHD2 ACOT7 ADORA2A AFF1 AFTPH ATF2 ATP11A BRAF CASK CD2AP CDC37 CDC73 CHD1 CHIC2 CKLF CLEC5A CLN5 CRK CXCL16 DCAF13 DCTN4 DDX27 DENR DNAJC1 EEF1E1 EFR3A EIF3C EIF4E3 ERGIC2 ESRRB FCGR2B FEM1B FZD1 GPD2 GSPT1 GTPBP4 HAT1 HIVEP2 HMGN5 IBTK KALRN KEAP1 KHDRBS1 KPNA3 LIN7C MAK16 MARK2 MRTFB MTDH MTHFD2 MTREX MYC NACC1 NCK1 NCOA3 NIF3L1 NOC3L NOP58 NOTCH2 NUB1 PDSS1 PILRA PKMYT1 PLAUR PLCL2 PLEKHF1 POP4 PPP2CB PPP4R1 RAP1B RARS1 RBBP8 RNF11 ROCK2 RRN3 SAV1 SDC4 SEC23B SEC24B SEH1L SERTAD1 SF1 SFPQ SH3BP5 SMNDC1 SP1 SPINT2 SRSF2 STAM2 TCERG1 TCOF1 TFEC TIMM17A TMEM135 TOE1 TRA2A TRNT1 UBE2W USP25 WAC WDR74

Column: Table_9.XLSX-In_vivo_M2_LPS--Supplementary_Table_9
Caption: subsequently used to analyze survival in the published osteosarcoma datasets retrospectively (GSE21257) (Figure 3, **Supplementary Table 9**)  Click here for additional data file
Genes (176): AAK1 ACAD10 ACO2 ACTR6 ADAM8 AGAP1 AKTIP ANAPC5 ANGEL2 ARHGAP45 ARHGEF10L ATP5F1E B4GALT6 BACE1 BAD BET1 C2CD2L CBX5 CC2D1A CCDC34 CD320 CD99L2 CDC23 CHCHD7 CIB1 CISD1 CLCN4 CLTC COMMD6 COMT CSTF3 CTNNBIP1 CTPS2 CUL7 CXCR4 DAZAP2 DEXI EI24 EIF3K ELOVL5 ENTREP3 EPB41 EPN1 ERP29 FAHD1 FAIM FAM53A FBXW9 FES FH FLOT2 GDI2 GINS1 GLRX2 GNPDA1 GPATCH8 GPCPD1 GTF2I H3C8 HACE1 HAUS4 HEXD HIBCH HMGCL HMOX2 HSPH1 IMPA1 IMPACT KCNK13 LDHB LNX2 LRRC20 LSM14B MANBA MAP2K7 MCAT MCM3AP MCTS1 MDH2 METTL8 MLLT3 MLST8 MRPL51 MRPS35 MSH2 MSH6 MTRES1 NANS NBR1 NDUFB10 NDUFB9 NDUFS1 NDUFS2 NF2 NFS1 NFX1 NTHL1 NUCB2 NUDCD2 OGFOD2 ORMDL1 ORMDL3 OTULINL PCTP PDCD4 PER3 PGM1 PHB2 PHF23 PHOSPHO2 PKIB PLA2G6 PLD3 PLEKHO1 PNN POLR3K POU6F1 PPM1M PRELID1 PREPL PRKRA PYCR3 RALBP1 RBBP7 RBX1 RECQL REV3L RFC2 RPS28 RRAGC SCARB2 SEC24D SELPLG SFXN1 SGPP1 SLC12A9 SLC16A3 SLC19A2 SLC25A13 SLC25A20 SLC33A1 SMARCC1 SNRNP25 SPART SPG21 SRR STARD8 STIM1 STUB1 SUMF1 THAP7 TIAL1 TIMM8B TINF2 TIPIN TM9SF2 TMEM268 TOP2B TPD52L2 TPRG1L TRIAP1 TRIP12 UBE2O UBE2R2 UGDH VCF1 VDAC1 WASHC2C XRCC6 YEATS4 YIPF2 YPEL5 ZC3H8 ZCCHC17 ZNF451 ZNF746

Column: Table_9.XLSX-In_vitro_Class_Macrophage-Supplementary_Table_9
Caption: subsequently used to analyze survival in the published osteosarcoma datasets retrospectively (GSE21257) (Figure 3, **Supplementary Table 9**)  Click here for additional data file
Genes (92): ABCC4 ADORA2A AFTPH AP3M2 ARHGEF10L ARL5B ATG4A B4GALT6 BBS4 BCO2 BET1 BRDT CCDC28B CD302 CHORDC1 CKLF COMMD10 CPAP CPLX1 CTPS2 CTSH CXCL16 DCTN4 DENR DISP1 DMXL2 DNAJC1 DNAJC10 FBXL5 GLIS3 GNG12 GPCPD1 GPD2 HERC3 HIBCH HMGN3 HMOX2 HNRNPH3 HOXB4 KALRN KBTBD7 KEAP1 KIF13B MIPEP MKKS MSR1 MTDH MTM1 NAB1 NBR1 NIF3L1 NLRP3 NUCB2 OGFRL1 ORMDL3 P2RY13 PAQR7 PCGF5 PCTP PHOSPHO2 PILRA PLCB4 POLB PON3 PPP3CB PSEN1 PSME3 PTK2B RAB20 RAB27A RAD17 RNF11 SCARB2 SEC23B SEC24D SERTAD3 SH3BP5 SLC16A3 SRR STX16 TAX1BP1 TFPT TIMM17A TMBIM4 TMEM86A TRIM5 TRIT1 USP25 VCF1 WDR47 YPEL5 ZDHHC6

Column: Table_9.XLSX-In_vitro_Alt_Macrophage-Supplementary_Table_9
Caption: subsequently used to analyze survival in the published osteosarcoma datasets retrospectively (GSE21257) (Figure 3, **Supplementary Table 9**)  Click here for additional data file
Genes (95): ABI2 ADAM8 ADCY3 AFF1 ANKRD13B ARL15 ATP2C1 ATP5F1E BHLHE40 BRIP1 CBX5 CD300LB CDCA3 CENPM CHTF18 CLEC5A COMT CPSF6 CYP27A1 DUSP7 EIF4E3 FES GINS1 GNPDA1 GSPT1 HAUS4 HNRNPA2B1 HSPA4 IFNGR1 ITGB3 JPT1 KCNK13 KPNA2 LBR MANBA MCM10 METTL8 MOBP MRTFB MYC NCAPG2 NCOA3 NDC80 NHP2 NKRF NNT NOP58 ORC1 PCNA PCYOX1L PDCD4 PKMYT1 PLBD1 PLD3 PLEKHF1 POLR3K PPP1R3C PPP2R1B PPP4R1 PRIM2 PTGS1 RAB8B RARS1 RECQL RPL10A RPL37A RPS15 RPS6KA3 RSF1 SDC4 SECISBP2L SF1 SFMBT1 SFPQ SLC1A5 SLC25A13 SLC5A3 SLC7A1 SPINT2 SRSF2 SULT1A1 TBXAS1 TFEC TIAL1 TPD52L2 TRA2A TRIP12 VDAC1 VSIG10 WDR4 WDR41 WDR90 YDJC ZCCHC24 ZWILCH
